Paper: PMC2172706
Gene lists read by software from the paper's tables and supplementary files (Rummagene). Names were converted to human gene symbols, whatever the organism studied; row order is not kept.

Column: 200304008.nxml--Unnamed_0
Genes (13): SIGLEC1, LAMP1, CD81, ICAM1, CD52, CD151, CD55, CD59, CD53, CD163, CD82, LAMP2, CD14
